Paper: PMC11451826
Source: Rummagene, which extracts columns of genes from supplementary tables. Genes are given as human symbols even where the study used another organism, and not in the table's order.

Column: tvst-13-10-5_s002.docx-0-Genotype
Genes (5): MFSD8, PRPH2, CRX, ABCA4, USH2A
